Source: Rummagene, which extracts columns of genes from supplementary tables. Genes are given as human symbols even where the study used another organism, and not in the table's order.

Genes (86): ANGPT1 ANGPT2 ANGPTL1 AREG BDNF BMP2 BMP4 BMP5 BMP6 BMP7 BTC CSF1 CSF3 CTF1 DLL1 DLL3 DLL4 EFNA1 EFNA2 EFNA3 EFNA4 EFNA5 EFNB1 EFNB2 EFNB3 EGF EREG FGF1 FGF10 FGF11 FGF12 FGF13 FGF14 FGF16 FGF17 FGF18 FGF2 FGF5 FGF7 FGF9 HGF IGF1 IGF2 IL10 IL11 IL12A IL12B IL13 IL15 IL16 IL18 IL1B IL1R1 IL4 IL6 IL7 INHA INHBA INHBB JAG1 JAG2 LEP LIF LTA LTB MDK MST1 NRG1 NTF3 OSM PDGFA PDGFB PGF PTN TGFA TGFB1 TGFB2 TGFB3 TNF TNFSF11 TNFSF14 TNFSF4 TNFSF9 VEGFB VEGFC VEGFD
Column: NIHMS1567478-supplement-1567478_Supp_Tab7.csv--ligand
Caption: inductive programme. With ligand-receptor analysis in the synovial tissue and tissue organoid scRNAseq datasets (**Supplementary Table 7**)

Genes (79): ACVR1 ACVR1B ACVR2B BMPR1A BMPR1B BMPR2 CD4 CSF1R CSF3R EGFR EPHA1 EPHA2 EPHA3 EPHA4 EPHA5 EPHA7 EPHB1 EPHB2 EPHB3 EPHB4 EPHB6 ERBB2 ERBB3 ERBB4 FGFR1 FGFR2 FGFR3 FGFR4 FLT1 FLT4 IGF1R IGF2R IL10RA IL10RB IL11RA IL12RB1 IL13RA1 IL13RA2 IL15RA IL18R1 IL1R1 IL1R2 IL2RB IL2RG IL4R IL6R IL6ST IL7R KDR LEPR LIFR LTBR MET MST1R NGFR NOTCH1 NOTCH2 NOTCH3 NOTCH4 NRP1 NTRK1 NTRK2 NTRK3 OSMR PDGFRA PDGFRB PTPRB PTPRZ1 TEK TGFBR1 TGFBR2 TGFBR3 TNFRSF11A TNFRSF11B TNFRSF14 TNFRSF1A TNFRSF1B TNFRSF4 TNFRSF9
Column: NIHMS1567478-supplement-1567478_Supp_Tab7.csv--receptor
Caption: inductive programme. With ligand-receptor analysis in the synovial tissue and tissue organoid scRNAseq datasets (**Supplementary Table 7**)

Genes (970): ABCA6 ABCA8 ABCC6 ABCC9 ABRACL ACAA2 ACOT7 ACTA2 ACYP1 ACYP2 ADAM10 ADAM9 ADAMTS1 ADAMTS16 ADAMTS5 ADAMTS6 ADAMTS7 ADAMTSL2 ADCY3 ADD3 ADGRA3 ADGRG2 ADH5 ADI1 ADIRF ADM ADTRP AEBP1 AFDN AGFG1 AGT AHR AK1 AKAP12 AKR1C1 AKR1C2 AKR1C3 ALDH1A1 ALDH2 ALDH3B1 ALDH7A1 ALDH9A1 ALDOA ALPL AMTN ANGPT1 ANGPTL2 ANGPTL5 ANK3 ANKH ANKRD35 ANPEP ANTXR1 ANXA2 ANXA4 ANXA7 AOPEP AOX1 AP1S2 APLP2 APOC1 APOD APOE APOL4 APP AQP1 ARHGAP1 ARHGAP29 ARHGAP44 ARID5B ARL2 ARL6IP1 ARLN ARPC1B ASAP2 ASPN ATF3 ATP5F1E ATP5MK ATP6V1G1 AXL B2M B4GALNT3 B9D1 BASP1 BCAT1 BCL3 BCL7C BCR BEX4 BGN BHLHE40 BICC1 BID BIRC7 BLOC1S2 BMERB1 BOC BTC BTF3 BTG1 BZW1 C10orf105 C11orf96 C16orf89 C17orf58 C1QTNF4 C1R C1RL C1S C1orf21 C2 C3 C6orf132 C7 CADM3 CALD1 CALM1 CAPS CAV1 CAV2 CAVIN3 CBR3 CCL2 CCN1 CCN5 CCNI CCNL1 CD14 CD151 CD163L1 CD164 CD248 CD302 CD34 CD55 CD63 CD68 CD74 CD82 CD9 CDA CDH11 CDH13 CDH2 CDK2AP2 CDKN1C CDKN2C CDKN3 CDO1 CDON CEBPD CEMIP CEP15 CES1 CFD CFH CHCHD2 CHI3L1 CHI3L2 CHP1 CHPF CHRDL1 CHST2 CIB1 CIRBP CKAP4 CLIC1 CLIC4 CLIC5 CLTC CLU CLUL1 CMKLR2 CMTM8 CNBP CNN2 CNN3 COL14A1 COL16A1 COL18A1 COL1A1 COL1A2 COL22A1 COL3A1 COL4A1 COL4A2 COL6A1 COL6A2 COL6A3 COMP COMT COTL1 COX17 COX6A1 COX6C COX7A1 COX7A2 COX8A COXFA4 COXFA4L2 COXFA4L3 CP CPQ CPXM1 CREB5 CREG1 CRIP1 CRIP2 CRISPLD1 CRLF1 CRTAC1 CRYAB CRYL1 CSGALNACT1 CSN1S1 CST3 CSTA CTHRC1 CTSC CTSF CTSH CTSK CTSL CTSO CTTNBP2 CUX1 CXCL1 CXCL12 CXCL14 CXCL6 CXXC5 CYB5R3 CYCS CYGB CYP1B1 CYP27A1 CYP27C1 CYRIA CYSTM1 DAB2 DACT2 DAP DAPK1 DAW1 DCBLD1 DCLK1 DCN DDAH1 DDIT4 DDOST DEFB1 DENND2B DENND3 DGUOK DHRS3 DIO2 DIRAS3 DLGAP4 DLX3 DLX4 DNAJA1 DNAJB1 DNASE1L3 DOK5 DPT DSTN DUSP14 DYNLT3 EBF1 EBPL ECM2 ECRG4 EDEM2 EEF1A1 EEF1D EFEMP1 EFEMP2 EFHD2 EFNB2 EGR1 EHBP1L1 EID1 EIF3H EIF3L EIF4A1 EIF5A ELOVL3 EMILIN1 EML1 EMP3 ENPP1 ENPP2 EPB41L3 EPHX1 EPYC EREG ERRFI1 ESPL1 EZR F3 F5 FABP3 FADS3 FAH FAM114A1 FAM174A FAM177A1 FAM180A FAM180B FAM43A FAU FBL FBLN1 FBLN2 FBLN5 FBN1 FCGRT FEZ1 FGF10 FGF18 FGF7 FGFBP2 FHL1 FHL2 FILIP1 FILIP1L FLNB FMO2 FN1 FNDC1 FNIP2 FOS FOSB FOXO1 FRMD3 FRMD6 FSTL1 FTH1 FTL FUS FXYD5 FXYD6 FZD4 GABARAPL2 GABRA4 GABRB1 GADD45B GAL GALNT1 GALNT10 GALNT12 GAPDH GAS1 GAS6 GDF5 GFPT2 GGT5 GJB2 GJB6 GLIPR1 GLIS3 GLRB GLT8D2 GNAL GNG12 GNG5 GOLM1 GPNMB GPR153 GPRC5A GPRC5C GPSM2 GPX1 GPX3 GRIK3 GRK5 GSAP GSN GSTO1 GUCA1A GUK1 GULP1 GXYLT2 GYPC H1-10 H3-3B H6PD HAS1 HBEGF HES1 HEXA HGF HHIP HIC1 HLA-A HLA-DRB1 HLA-E HMGB1 HNMT HNRNPA1 HNRNPD HPD HSD3B7 HSP90AA1 HSPA12A HSPA1A HSPB1 HSPB6 HTRA1 HTRA4 ICA1 ID1 ID3 ID4 IDS IER2 IFI16 IFI44L IFITM2 IFITM3 IGF1 IGF2 IGFBP2 IGFBP4 IGFBP5 IGFBP7 IGSF10 IGSF8 IL11RA IL13RA2 IL33 IL6ST IMPDH2 INAFM1 INF2 INHBA INO80C IQGAP1 IRF1 IRX3 ISM1 ITGA6 ITGAV ITGB8 ITGBL1 ITM2A ITM2B ITM2C ITPR3 JAM2 JTB JUN KCNE4 KCNJ15 KCNK15 KCNMB1 KCNN4 KCTD12 KDELR3 KIAA1755 KIF1B KIF22 KLF3 KLF4 LAMA4 LAMB1 LAMP1 LBP LDHA LDHB LGALS1 LGALS3 LGALS3BP LGMN LHFPL6 LMCD1 LOX LOXL1 LPCAT2 LRRC15 LRRC17 LRRC4C LRRFIP1 LTAP1 LTBP1 LTBP3 LUM LXN MAB21L2 MAFF MAL MAP1A MAP1B MAP1LC3A MAP3K8 MAP7D3 MAPK3 MAPK7 MAPKAPK3 MARCKS MARCKSL1 MDFI MDK MEDAG MEST MET MFAP2 MFAP4 MFAP5 MGP MGST1 MICOS10 MIEN1 MINDY2 MMP1 MMP2 MMP3 MN1 MRAP2 MRPL17 MRPL33 MRPS6 MSI2 MSN MT-CO2 MT-ND1 MT-ND5 MT1E MT1F MT1G MT1H MT1M MT1X MT2A MTHFD2 MTMR2 MTUS2 MXRA5 MXRA8 MYCBP2 MYDGF MYH9 MYL12B MYL9 MYLIP MYPN MZT2A NACA NBEAL1 NBL1 NDEL1 NDFIP1 NDN NDP NECTIN4 NEGR1 NFATC4 NFIA NFIB NFKBIZ NGEF NHERF1 NID1 NID2 NNMT NOL3 NOP10 NOP53 NOVA1 NPC2 NPM1 NPR3 NPTX2 NQO1 NR2F2 NRBF2 NRXN2 NTM NTN4 NTRK2 NUCB1 NUCKS1 NUPR1 OAZ1 OGDH OGN OLFM3 OLFML1 OLFML2B OLFML3 ORAI3 OSBPL1A OSR2 OST4 PCDH18 PCDH9 PCOLCE PCOLCE2 PCSK1 PCSK5 PCSK6 PDE4D PDE5A PDGFA PDGFC PDGFRA PDGFRB PDGFRL PDLIM1 PDLIM2 PDLIM5 PDPN PFKP PFN1 PGF PGM3 PHGDH PHLDA2 PI16 PIK3R1 PKM PLA2G5 PLAAT4 PLAC9 PLAU PLEKHA1 PLOD2 PLP2 PLPP1 PLPP3 PLTP PLXDC1 PMAIP1 PNP PNRC1 PODN POLD4 POLR1F POMP PPDPF PPFIBP1 PPIA PPIB PPP1CC PPP1R14B PPP1R14C PPP1R1A PPP4R4 PRDX1 PRDX2 PRG4 PROCR PRSS23 PSD3 PSME1 PTGDS PTGER2 PTGER4 PTGFR PTGFRN PTHLH PTN PTPN22 PTPRS RAB1A RABAC1 RACK1 RAMP3 RAPH1 RARRES1 RARRES2 RASD1 RASGRP2 RBMS3 RBP4 RBPJ RBPMS2 RCAN1 RCN1 RERG RGCC RGS16 RHBDF2 RHOA RHOBTB3 RHOQ RHOU RIC3 RPL10 RPL10A RPL11 RPL12 RPL13 RPL13A RPL14 RPL15 RPL18 RPL18A RPL19 RPL21 RPL22 RPL23 RPL24 RPL26 RPL28 RPL29 RPL3 RPL31 RPL32 RPL34 RPL35 RPL35A RPL36A RPL37 RPL39 RPL4 RPL41 RPL5 RPL6 RPL7 RPL7A RPL8 RPL9 RPLP1 RPLP2 RPS12 RPS13 RPS15 RPS15A RPS16 RPS18 RPS19 RPS2 RPS20 RPS23 RPS24 RPS27 RPS27A RPS27L RPS28 RPS29 RPS3 RPS3A RPS4X RPS5 RPS6 RPS7 RPS8 RPS9 RRAS RSL1D1 RSPO3 RTN1 RUNX1T1 S100A10 S100A11 S100A13 S100A3 S100A4 S100A6 S100B SAMHD1 SAT1 SAT2 SBDS SCARA3 SCARA5 SCG2 SCPEP1 SCRG1 SDC2 SDC3 SEC11C SEC61B SEC61G SELENOK SELENOM SELENOP SELENOS SELENOT SELENOW SELP SEMA3A SEMA3C SEMA3E SEMA5A SEMA6D SERF2 SERPINA1 SERPINA5 SERPINF1 SERPING1 SERPINH1 SERTAD4 SETBP1 SFRP1 SFRP2 SFRP4 SGCE SGK1 SH3BGRL3 SH3BP5 SHANK2 SIPA1L1 SIPA1L2 SIX1 SIX3 SKIL SLC17A9 SLC1A1 SLC1A4 SLC25A39 SLC25A6 SLC29A1 SLC2A1 SLC2A12 SLC39A14 SLC43A3 SLC45A1 SLC4A7 SLC6A2 SLC7A2 SLC7A8 SLC9D1 SLIT3 SLPI SLURP1 SMAD9 SMIM14 SMOC1 SMOC2 SNAI2 SNCG SNX9 SOCS3 SOD1 SOD3 SORBS2 SOX5 SPARC SPARCL1 SPECC1 SPOCK1 SPON2 SPRY1 SPTSSA SRGAP1 SRPX SSBP2 SSBP4 SSPN SSR2 ST13 ST3GAL5 ST6GALNAC4 STAC2 STAT3 STK17B STK38L STMP1 STOM SUSD4 SV2B SVEP1 SYCE1L SYNGR1 SYNGR2 SYNPO SYT17 TAC1 TACC2 TAGLN TAGLN2 TBC1D16 TCIM TGFB1 TGFBR2 TGM2 THBD THBS2 THBS4 THY1 TIMP1 TIMP2 TIMP3 TMEM100 TMEM108 TMEM119 TMEM150C TMEM176A TMEM176B TMEM196 TMEM59L TMEM98 TMOD1 TMSB10 TMSB4X TNC TNFAIP6 TNFRSF11B TNFRSF12A TNFRSF1A TNFSF10 TNFSF13B TNXB TP53I11 TPD52L1 TPM1 TPM2 TPPP3 TPST2 TPT1 TREM1 TRIM22 TRIM47 TRIM7 TRIP10 TSC22D3 TSHZ2 TSPAN12 TSPAN15 TSPAN4 TSPAN7 TSPO TSTD1 TTC9 TUBA1A TUBB TUBB2A TUBB2B TXN TXNIP TXNL4A UAP1 UBB UBC UCP2 UGDH UGP2 USP2 UST VAT1L VCAM1 VCAN VDAC2 VEGFC VGLL3 VIM VKORC1 VPS13A VWC2 WARS1 WIF1 WLS XYLT1 YWHAH YWHAQ ZBTB7C ZCCHC24 ZDHHC12 ZDHHC14 ZEB2 ZFHX4 ZFP36 ZFP36L1 ZFP36L2 ZNF22 ZNF385A ZNF385B
Column: NIHMS1567478-supplement-1567478_Supp_Tab4.csv--symbol
Caption: sublining enriched Gamma-glutamyltransferase-5 (GGT5), lining enriched CD55 and Podoplanin (PDPN) (Extended Data Fig. 2, **Supplementary Tables 4**)

Genes (921): ABCA8 ABCC6 ABRACL ACTA2 ACTB ACTN1 ACYP2 ADAM10 ADAM12 ADAM9 ADAMTS1 ADAMTS2 ADAMTS5 ADAMTS6 ADAMTSL2 ADD3 ADGRA3 ADGRG2 ADI1 ADM AEBP1 AGFG1 AGT AHNAK2 AHR AK1 AKAP12 AKR1C1 AKR1C3 ALDH1A3 ALDH3B1 ALDOA ALPL AMTN ANGPT1 ANGPTL2 ANGPTL5 ANK2 ANK3 ANO1 ANTXR1 ANXA2 ANXA4 ANXA7 AOX1 APCDD1L APLP2 APOC1 APOD APOE APOL4 APP AQP1 ARHGAP29 ARHGAP44 ARID5B ARL2 ARL4C ARL4D ARPC1B ASPN ATF3 ATP5F1E ATP5MK ATP6V1G1 AXL B2M B9D1 BACE2 BAG1 BASP1 BAX BCAT1 BCR BGN BHLHE40 BICC1 BID BIRC7 BLOC1S1 BLOC1S2 BMERB1 BNC2 BOC BTC BTG1 BZW1 C10orf105 C11orf96 C12orf75 C16orf89 C17orf58 C1QTNF2 C1QTNF3 C1QTNF4 C1QTNF6 C1R C1S C1orf21 C2 C3 C6 C6orf132 C7 CA12 CADM1 CADM3 CAMK1D CAMK2N1 CAPG CAPS CAV1 CAV2 CAVIN3 CBR3 CCL2 CCN5 CD151 CD163L1 CD164 CD248 CD302 CD34 CD55 CD63 CD68 CD70 CD74 CD9 CD99 CDA CDC42EP1 CDH11 CDH2 CDK2AP2 CDKN1C CDON CEBPD CEMIP CERCAM CES1 CFD CFH CFL2 CHCHD10 CHCHD2 CHI3L1 CHI3L2 CHPF CHST2 CIB1 CILP CIMAP3 CIRBP CLIC1 CLIC5 CLU CLVS2 CMKLR2 CMTM3 CMTM8 CNBP CNN2 CNN3 COL12A1 COL14A1 COL16A1 COL18A1 COL1A1 COL1A2 COL22A1 COL3A1 COL4A1 COL5A1 COL5A2 COL5A3 COL6A1 COL6A2 COL6A3 COL8A1 COL8A2 COLEC12 COMP COMT COTL1 COX17 COX5B COX6A1 COX6C COX7A1 COX7A2 COX8A COXFA4 COXFA4L2 CP CPB1 CPXM1 CRABP2 CREB3L1 CREB5 CRIP1 CRIP2 CRISPLD2 CRLF1 CRTAC1 CRYAB CSGALNACT1 CSN1S1 CST3 CSTA CTHRC1 CTNNB1 CTSB CTSC CTSF CTSH CTSK CUX1 CXCL1 CXCL12 CXCL6 CXXC5 CYB5R3 CYCS CYGB CYP1B1 CYP27A1 CYRIA CYSTM1 CYTH3 DAB2 DAP DAPK1 DAW1 DBN1 DCBLD1 DCLK1 DCN DDAH2 DDIT4 DEFB1 DENND3 DGUOK DHRS3 DIO2 DIRAS3 DKK3 DLX3 DLX4 DNAJB1 DNASE1L3 DOK5 DPP4 DPT DPYSL3 DSE DSTN DYNLT3 EBF1 ECM1 ECM2 ECRG4 EDEM2 EEF1A1 EEF1D EFEMP1 EFEMP2 EFHD2 EFNB2 EGR1 EIF4A1 EIF5 EIF5A ELN EMILIN1 EMILIN2 EML1 EMP1 EMP3 ENAH ENPP1 ENPP2 EPB41L3 EPHX1 EPYC EREG ERRFI1 ESPL1 EVI2A EZR F3 F5 FABP3 FADS3 FAH FAM174A FAM177A1 FAM180A FAM180B FAM20C FAM43A FAP FAU FBLN1 FBLN2 FBLN5 FBN1 FCGRT FEZ1 FGF10 FGF18 FGF7 FGFBP2 FHL1 FHL2 FIBIN FILIP1 FILIP1L FIS1 FKBP7 FKBP9 FLNB FLNC FLRT2 FMO2 FN1 FNDC1 FOS FOSB FOXO1 FRMD3 FRMD6 FSCN1 FSTL1 FTH1 FTL FUS FXYD5 FXYD6 FZD1 GABARAPL1 GABARAPL2 GABRA4 GAL GALNT10 GAP43 GAS1 GAS6 GAS7 GDF5 GFPT2 GGT5 GJB2 GJB6 GLI3 GLIPR1 GLIPR2 GLIS3 GLRX GLT8D2 GNG5 GPC6 GPNMB GPR183 GPRC5A GPRC5C GPX1 GPX3 GPX4 GRK5 GSN GSTO1 GUCY1A1 GUK1 GULP1 GXYLT2 GYPC H6PD HACD4 HAGH HAPLN3 HAS1 HBEGF HCFC1R1 HEG1 HES1 HES4 HHIP HIC1 HLA-A HLA-B HLA-DRA HLA-DRB1 HMCN2 HMGN1 HNMT HNRNPA1 HP HPD HSD11B1 HSD3B7 HSP90B1 HSPA1A HSPB1 HSPG2 HTRA1 HTRA3 HTRA4 ICA1 ID3 ID4 IFI16 IFI44L IFITM2 IFITM3 IGDCC4 IGF1 IGF2 IGFBP2 IGFBP4 IGFBP5 IGFBP6 IGFBP7 IGSF10 IGSF8 IL11RA IL32 IL34 INAFM1 INHBA INO80C IRF1 IRX3 ISM1 ITGA11 ITGA6 ITGAV ITGB5 ITGB8 ITGBL1 ITM2A ITM2B ITM2C ITPR3 JAM2 JUN KCND3 KCNE4 KCNJ15 KCNJ6 KCNN4 KCTD12 KIAA1755 KIF22 KLF4 LAMA4 LAMB1 LAMC1 LAMTOR5 LBP LDHA LDHB LGALS1 LGALS3BP LHFPL6 LMNA LOX LOXL1 LPAR1 LPP LRRC15 LRRC17 LRRC32 LRRFIP1 LSP1 LTAP1 LTBP1 LTBP2 LTBP4 LUM LXN MAFB MAL MAP1B MAP3K8 MAP4K4 MAP7D3 MAPK3 MAPK7 MAPKAPK3 MARCKS MARCKSL1 MDK MEDAG MEIS3 MEOX2 MEST MET MFAP2 MFAP5 MFGE8 MGP MGST1 MICOS10 MIEN1 MINDY2 MMP14 MMP2 MMP23B MMP24OS MMP3 MRAP2 MRPL17 MRPL23 MRPL33 MRPS6 MT1E MT1F MT1G MT1M MT1X MT2A MTMR2 MTUS2 MXRA5 MXRA8 MYL9 MYPN NANS NAV2 NBL1 NCALD NDEL1 NDFIP1 NDP NDUFV2 NECTIN4 NEXN NFATC4 NGFR NHERF1 NHERF2 NID1 NID2 NMD3 NNMT NOP10 NOP53 NOX4 NPC2 NPM1 NPR3 NPTX2 NREP NTAN1 NTM NTN4 NUCKS1 NUPR1 OAZ1 OGN OLFML1 OLFML2B OLFML3 OMD OSBPL1A OSR2 OST4 OSTF1 P4HA2 PALM PALMD PAMR1 PCBP2 PCDH18 PCK1 PCOLCE PCOLCE2 PCSK1 PCSK5 PCSK6 PDGFC PDGFRA PDGFRB PDGFRL PDIA6 PDLIM1 PDLIM2 PDLIM3 PDLIM5 PDPN PFKP PGM3 PHLDA2 PI16 PIEZO2 PIK3R1 PLA2G2A PLAAT4 PLAC9 PLAU PLEKHA1 PLK3 PLP2 PLPP1 PLPP3 PLTP PLXDC1 PNRC1 PODN PODNL1 POLD4 POLR1F POLR2K POMP POSTN PPFIBP1 PPIA PPIB PPP1R14B PPP1R1A PPP4R4 PRDX1 PRELP PRG4 PROCR PRRG3 PSMB9 PTGDS PTGER4 PTGFR PTGFRN PTGIS PTHLH PTK7 PTN PTPN22 PTPRS PXDN PYCARD RAB31 RAB32 RABAC1 RACK1 RARRES1 RARRES2 RASD1 RBMS3 RBP4 RBPMS2 RCAN1 RCN1 RERG RETREG1 REXO2 RGCC RGL1 RGS16 RGS3 RHOBTB3 RIC3 RIOK3 RNF144A RPL10 RPL10A RPL11 RPL12 RPL13 RPL13A RPL15 RPL18 RPL18A RPL21 RPL22 RPL23 RPL26 RPL28 RPL29 RPL3 RPL31 RPL32 RPL34 RPL35 RPL35A RPL36AL RPL37 RPL39 RPL41 RPL5 RPL6 RPL7 RPL7A RPL8 RPL9 RPLP2 RPS12 RPS13 RPS15 RPS15A RPS18 RPS19 RPS2 RPS20 RPS23 RPS24 RPS26 RPS27 RPS27A RPS3 RPS3A RPS4X RPS5 RPS6 RPS7 RPS8 RPS9 RRAS RSPO3 RUNX1T1 S100A10 S100A11 S100A13 S100A3 S100A4 S100A6 S100B SAMD5 SAMHD1 SAT1 SAT2 SBDS SCARA3 SCARA5 SCARF2 SCG2 SCRG1 SDC1 SDC2 SEC11C SEC61G SELENOK SELENOM SELENOP SELENOS SELENOT SELENOW SELP SEMA3A SEMA3C SEMA3D SEMA3E SEMA5A SEMA6D SEPTIN11 SEPTIN6 SERF2 SERPINA1 SERPINF1 SERPING1 SERPINH1 SERTAD4 SESTD1 SETBP1 SFRP1 SFRP2 SFRP4 SGCA SGCE SGK1 SH3BGRL3 SHANK2 SIX3 SLC17A9 SLC1A1 SLC29A1 SLC2A1 SLC2A12 SLC39A14 SLC40A1 SLC43A3 SLC45A1 SLC7A2 SLC7A8 SLC9D1 SLIRP SLIT3 SLPI SLURP1 SMIM14 SMOC1 SMOC2 SNAI2 SNCG SNX9 SOCS1 SOCS3 SOD1 SOD3 SORBS2 SOX4 SOX5 SPARC SPARCL1 SPHK1 SPON2 SPRY1 SRGAP1 SRGN SRPX SSBP2 SSBP4 SSPN SSR2 ST3GAL4 ST6GALNAC4 STAC2 STK17B STK38L STMN2 STMP1 SULF2 SUSD4 SV2B SVEP1 SYCE1L SYNGR1 SYNGR2 TAGLN TCEAL7 TCIM TFPI TGFB3 TGFBI TGFBR2 TGM2 THBD THBS1 THBS2 THBS3 THBS4 THSD7A THY1 TIMP2 TIMP3 TM4SF1 TMEM100 TMEM119 TMEM150C TMEM176A TMEM176B TMEM196 TMEM204 TMEM98 TMOD1 TMSB10 TMSB15B TMSB4X TNFAIP6 TNFRSF11B TNFRSF12A TNFSF10 TNFSF13B TNXB TP53I11 TP53I3 TPM1 TPM2 TPM4 TPPP3 TPST2 TPT1 TREM1 TRIM22 TRIM47 TSC22D3 TSPAN11 TSPAN12 TSPAN15 TSPAN4 TSPAN7 TSPO TUBA1A TUBB TUBB2B TWIST1 TXN UAP1 UBB UBC UCP2 UGDH UGP2 USP2 USP53 UST VAMP2 VASN VAT1 VCAM1 VCAN VDAC2 VGLL3 VIM VKORC1 VMP1 VPS13A VWC2 WIF1 WLS XYLT1 YWHAH YWHAQ ZDBF2 ZFP36 ZFP36L1 ZFP36L2 ZIC1 ZNF22 ZNF385A ZNF385B ZNF703
Column: NIHMS1567478-supplement-1567478_Supp_Tab2.csv--symbol
Caption: 71 functionally related genes specific to the intermediate states (Extended Data Fig. 1j, k, **Supplementary Table 2**)

Paper: PMC7841716
